Paper: PMC13513485
Source: Rummagene, which extracts columns of genes from supplementary tables. Genes are given as human symbols even where the study used another organism, and not in the table's order.

Column: v1.xml-Table_2-No
Genes (7): KRT1, KRT10, KRT3, KRT4, KRT5, KRT7, KRT9
